Paper: PMC3342815
Source: Rummagene, which extracts columns of genes from supplementary tables. Genes are given as human symbols even where the study used another organism, and not in the table's order.

Column: v1.xml-Table_2-Endothelial_target
Genes (5): PECAM1, ACE, ICAM1, SELE, SELP
